Gene lists read by software from the paper's tables and supplementary files (Rummagene). Names were converted to human gene symbols, whatever the organism studied; row order is not kept.

Genes (7): ACSL4 MAP1LC3B MAP1LC3A HSPA1A GPX4 ULK1 SLC7A11
Column: v1.xml-Table_2-Gene

Paper: PMC13663353
